Source: Rummagene, which extracts columns of genes from supplementary tables. Genes are given as human symbols even where the study used another organism, and not in the table's order.

Genes (208): ABI2, ACTL6A, ADAMTS18, AHR, ALDH1A1, ALDH1A2, ALDH1A3, AQP1, AQP5, ARID1A, ARR3, ATOH7, ATP8A2, AXIN1, B9D1, BAK1, BBS4, BBS7, BCAR3, BCL11B, BFSP1, BMP7, BMPR1B, BMPR2, CACNB2, CALB1, CCDC66, CDON, CHD7, CHRDL1, CLIC4, CLN5, CLN6, CLN8, CNGA1, CNGA3, CNGB1, CNGB3, COL1A1, COL4A1, CRB1, CRYAA, CRYAB, CRYBA1, CRYBA2, CRYBB1, CTNNB1, CTNS, DIXDC1, DNAJC19, DRD2, DSCAM, EPAS1, EPHB1, FASLG, FAT3, FGFR2, FGFR3, FKBP8, FOXN4, FOXP2, FRS2, GABRR2, GJA1, GJA10, GJA3, GJA8, GJC1, GLRA1, GLRB, GNA11, GNAQ, GNAT1, GNAT2, GNB1, GNB3, GNB5, GPM6A, GRHL3, GRK7, GUCY2F, HDAC1, HDAC2, HES5, HIF1A, HIPK1, HPS1, HSF4, IFT88, IKZF1, IMPG1, IMPG2, INHBA, JAG1, JMJD6, KERA, KLF4, LAMA1, LRP6, LUM, MAP3K1, MED1, MEGF11, MEIS2, MERTK, MFN2, MITF, MYO7A, NDP, NECTIN1, NF1, NF2, NHS, NINJ1, NKD1, NOB1, NPHP1, NPR1, NRP1, OLFM3, OPA1, OPN4, OTX2, PAX6, PDC, PDCL, PDE6B, PDE6C, PDE6D, PDE6H, PDGFRB, PHACTR4, PITX3, POU2F1, PPP2R3A, PPT1, PRDM1, PRKCI, PROX1, PRPH2, RAB18, RAB3GAP1, RARB, RCN1, RD3, RET, RGR, RGS9BP, RHOJ, RNF2, RORB, RP1, RPE65, RPGR, RPGRIP1L, RPL24, RRM1, RS1, RXRA, SAG, SAXO6, SEMA5B, SH3PXD2B, SKI, SKIL, SLC24A1, SLC24A2, SLC24A4, SLC25A25, SLC4A10, SLC7A11, SLITRK6, SMAD1, SMAD3, SOX14, SOX2, SP3, STRA6, TBC1D20, TENM3, TGFB2, TGFBR2, TGIF1, TH, THY1, TMEM231, TRPM1, TSKU, TSPAN12, TTC8, TUB, TULP3, TWIST2, TWSG1, UCHL3, UNC119, VEGFA, VIM, VSNL1, VSX1, WDPCP, WDR19, WNT5A, WNT5B, WNT7A, WNT7B, YY1, ZNF513
Column: 12864_2022_8904_MOESM3_ESM.xlsx-Sheet4-Supplement_Table_S2_Selection_signals_in_the_black-crowned_night_heron_and_boat-billed_heron
Caption: maximum likelihood (ML) tree using the IQTREE based on the protein coding sequences of 41**2**  Additional file 3: Supplement Table S2. xlsx

Genes (24): ADAMTS18, ALDH1A3, CACNB2, CCDC66, CRB1, EPAS1, EPHB1, FOXP2, JAG1, MAP3K1, MED1, MEGF11, MYO7A, OPA1, OPN4, PDGFRB, RNF2, SLC25A25, SLC4A10, SLC7A11, SMAD3, SOX14, TULP3, WDR19
Column: 12864_2022_Article_8904.nxml--Gene
Caption: Comparing between N. nycticorax and C. cochlearius, five genes (EPAS1, FOXP2, OPA1, SMAD3, SLC**4**)  The results of the selective analyses of the vision genes in C. cochleariusADAMTS18ALDH1A3CACNB2CCDC66CRB1EPAS1EPHB1FOXP2JAG1MAP3K1MED1MEGF11MYO7AOPA1OPN4PDGFRBRNF2SLC25A25SLC4A10SLC7A11SMAD3SOX14TULP3WDR19

Genes (292): ABCA4, ABI2, ACTL6A, ACVR2B, ACVRL1, ADAMTS18, AGTPBP1, AHR, ALDH1A1, ALDH1A2, ALDH1A3, AOC3, APC, AQP1, AQP5, ARID1A, ARR3, ATOH7, ATP8A2, AXIN1, B9D1, BAK1, BBS4, BBS7, BCAR3, BCL11B, BFSP1, BFSP2, BMP6, BMP7, BMPR1B, BMPR2, CACNA1S, CACNB2, CACNB4, CALB1, CASP2, CCDC66, CDON, CEP290, CHD7, CHRDL1, CLIC4, CLN5, CLN6, CLN8, CNGA1, CNGA3, CNGB1, CNGB3, COL1A1, COL4A1, COL5A1, CRB1, CRYAA, CRYAB, CRYBA1, CRYBA2, CRYBA4, CRYBB1, CRYBB2, CRYBB3, CRYGS, CTNNB1, CTNS, DIXDC1, DLG1, DNAJC19, DRD2, DSCAM, EFHD1, EPAS1, EPHB1, EPHB2, FASLG, FAT3, FGFR2, FGFR3, FKBP8, FOXN4, FOXP2, FRS2, FZD4, FZR1, GABRR2, GJA1, GJA10, GJA3, GJA8, GJC1, GJE1, GLI3, GLRA1, GLRB, GNA11, GNAQ, GNAT1, GNAT2, GNB1, GNB3, GNB5, GNGT2, GPM6A, GPR179, GRHL2, GRHL3, GRIN2A, GRK1, GRK7, GUCA1A, GUCA1B, GUCA1C, GUCY2D, GUCY2F, HDAC1, HDAC2, HES5, HIF1A, HIPK1, HMGN1, HPS1, HSF4, IFT122, IFT88, IKZF1, IMPG1, IMPG2, INHBA, JAG1, JMJD6, KDM2B, KERA, KLF4, KRT12, LAMA1, LAMB2, LPCAT1, LRP6, LUM, MAB21L1, MAP3K1, MED1, MEGF11, MEIS1, MEIS2, MERTK, MFN2, MITF, MUC1, MYH10, MYO3A, MYO3B, MYO7A, NDP, NECTIN1, NECTIN3, NF1, NF2, NHS, NINJ1, NIPBL, NKD1, NOB1, NOTCH2, NPHP1, NPHP4, NPR1, NR2E1, NRP1, NTRK2, NXNL2, OLFM3, OPA1, OPN3, OPN4, OPN5, OTX2, PAX2, PAX6, PDC, PDCL, PDE6B, PDE6C, PDE6D, PDE6G, PDE6H, PDGFRA, PDGFRB, PHACTR4, PITX2, PITX3, PKNOX1, POU2F1, POU4F2, PPP2R3A, PPT1, PRDM1, PRKCI, PROM1, PROX1, PRPH2, PTPRM, RAB18, RAB3GAP1, RARA, RARB, RBP4, RCN1, RCVRN, RD3, REEP6, RET, RGR, RGS9, RGS9BP, RHAG, RHOJ, RLBP1, RNF2, ROM1, RORB, RP1, RPE65, RPGR, RPGRIP1L, RPL24, RRH, RRM1, RS1, RXRA, SAG, SAXO6, SEMA5B, SH3PXD2B, SHROOM2, SKI, SKIL, SLC24A1, SLC24A2, SLC24A4, SLC25A25, SLC4A10, SLC4A5, SLC7A11, SLITRK6, SMAD1, SMAD3, SMOC1, SOX14, SOX2, SP3, STRA6, TBC1D20, TBC1D32, TDRD7, TENM3, TGFB2, TGFBR1, TGFBR2, TGIF1, TH, THY1, TMEM231, TOPORS, TRPM1, TSKU, TSPAN12, TTC8, TUB, TULP1, TULP3, TWIST2, TWSG1, UCHL3, UNC119, USH1C, VEGFA, VIM, VSNL1, VSX1, VSX2, WDPCP, WDR19, WFS1, WNT2, WNT5A, WNT5B, WNT7A, WNT7B, YY1, ZEB1, ZNF513
Column: 12864_2022_8904_MOESM2_ESM.xlsx-Sheet1-Supplement_Table_S1_Visual-related_orthologous_list_in_the_black-crowned_night_heron_and_six_birds
Caption: The orthologous genes of the seven birds involved in “eye development processes” (GO:000**1**)  Additional file 2: Supplement Table S1. xlsx

Paper: PMC9531477
